Paper: PMC10995634
Source: Rummagene, which extracts columns of genes from supplementary tables. Genes are given as human symbols even where the study used another organism, and not in the table's order.

Column: mgen-10-01216-s002.xlsx-k_50_commonly_downreg_genes-Gene_name
Genes (24): ARG1, BABAM1, CD5, CDH17, CIAPIN1, ESF1, GLRX3, GOT1, GPX2, GSX1, HGH1, IBA57, JAG2, KRI1, MRI1, NOP9, NSMCE3, OGFOD1, PEX2, POU3F3, RBM28, TRMT1, UTP4, UTP6
